Gene lists read by software from the paper's tables and supplementary files (Rummagene). Names were converted to human gene symbols, whatever the organism studied; row order is not kept.

Genes (15): PRKCD, OTUB1, HERC4, MAPK1, GAPDH, ACTB, SOD1, HSP90AB1, PRDX3, ANXA1, UBE2D1, NDUFAB1, NSUN2, UCHL3, TXN
Column: v1.xml-Table_1-Description

Paper: PMC3945121
